Source: Rummagene, which extracts columns of genes from supplementary tables. Genes are given as human symbols even where the study used another organism, and not in the table's order.

Genes (9): NOD1, NOD2, STING1, TLR2, TLR3, TLR4, TLR5, TLR7, TLR9
Column: v319.xml-Table_1-Pattern_recognition_receptors

Paper: PMC10524398
